Source: Rummagene, which extracts columns of genes from supplementary tables. Genes are given as human symbols even where the study used another organism, and not in the table's order.

Genes (6): CTSK, GPNMB, IGFBP6, LGALS12, MTARC1, NT5E
Column: mmr-13-06-4636.nxml--Gene_symbol
Caption: Seven genes (LGALS12, Spot14, MARC1, GPNMB, CTSK, IGFBP6 and NT5E; **Table I**)  Primer design of semiquantitative RT-PCR validationGPNMBCTSKIGFBP6NT5EMARC1LGALS12Spot14

Paper: PMC4878568
